Paper: PMC12847983 (part 3 of 3)
Gene lists read by software from the paper's tables and supplementary files (Rummagene). Names were converted to human gene symbols, whatever the organism studied; row order is not kept.

Column: 41419_2025_8296_MOESM5_ESM.xlsx-DHX36_IP_LENT_vs_Ctrl-Ensembl_Gene_ID
Genes (811): ZNF850, SCD5, MAP1B, CPSF1, NUDCD2, SNX13, CD46, HEG1, ESCO1, ADD1, CHPF, BCL2A1, TASP1, PARD6G, TTC1, RFTN1, GTF2H1, FAM234A, TNFRSF10B, KIF7, TFEB, RAB5IF, PLAAT3, ORC5, CFAP97, FBLN1, ALDH1A1, SREBF2, GTF2H2, FGD3, ADCY3, OSBPL7, RPAP3, SCFD1, ZNF830, SKA2, DACT3, PSAP, C1GALT1, SMTN, UMAD1, NSA2, DTWD1, CUL3, SFT2D1, TANGO6, ASIC1, TACC3, PKD1, TAF1C, MPP3, PLXNA1, PIK3CA, ITGA7, MVD, CEP170, ZFAND2B, EXOC7, TRAK2, ZBED2, SNRNP200, GCSAML, SLC75A1, RCHY1, CP, SPTBN2, HAT1, KLF11, LYPLAL1, FITM2, HDHD2, SSB, CLSTN1, EXOC5, ZNF12, CLCN7, SLC12A1, MYLIP, STMN3, PLA2G6, VGF, FADS1, KCNG1, TLN1, FSIP1, GFER, CALR, KANK3, DNM3, BASP1, PMP2, PTS, USP47, SFT2D3, CD276, B4GAT1, BNIP2, SBDS, EGFL7, SNX9, SNRPA, USH1G, UBE2V2, CHID1, TACC2, TEKTIP1, TXLNG, RSL24D1, FAM124A, OBSL1, FBXO9, KYAT3, TMEM208, MAP4K3, GLB1L2, BIN1, PHTF1, FANCB, ADGRA2, APLP1, ORC4, NAE1, TRAPPC6B, C8orf76, INSIG1, MIS12, CDK18, GRAMD4, HDAC4, CBX7, SH3PXD2A, SCAF11, NPTX2, EBAG9, RAB18, ZNF773, HCFC2, LTBR, TKT, MYO10, LYAR, PDLIM3, ZNF770, SELENBP1, MAPK8, FADS2, C2orf72, CKAP4, PCNP, KHNYN, DNM1L, IPPK, WSB1, SMC6, ETF1, ZNF799, FZD2, RCN3, FAM171A2, TRIM59, UBE4A, AHI1, GNG11, NUF2, TYW3, OSR2, RND3, APLP2, TP53INP2, ACP5, TLR4, CCP110, GPC1, NFE2L2, GNL3, FAM217B, KRT86, RECQL5, DDX50, EIF6, MAGED2, TTF1, RBBP8, CEP290, TBK1, RDH14, PUM3, RPAP1, IL11RA, EIF1AY, CERCAM, BAZ1A, ST3GAL6, SLC22A17, POLR1F, TOMM20, PRICKLE3, FHIP2A, ERP29, SYNGR3, HELZ2, ARSL, SLC38A10, ARHGAP5, MME, TSC2, DNAJC2, RELL2, APOLD1, SIPA1, POU3F1, SMC4, SNRPE, ARHGDIG, DHX33, ECM1, BCLAF1, POLR2K, MEGF10, RBPJ, VPS26A, DDIT4, CHST12, COMMD8, HAUS2, ACADM, ATR, ETV1, ATG4B, EMILIN3, TMEM126A, RELT, HEY2, MOSPD2, ROCK1, SAMD9, SPDL1, PARVA, FCRLA, NFATC4, KRR1, HRK, PAQR8, PROM1, ATP6V1C1, ST6GALNAC1, SGO1, CWC27, MPHOSPH10, CLOCK, CERT1, MAST3, OSBPL5, B4GALNT1, PRIMA1, ATP6V0E2, ZC3H3, TMEM50B, LRP5, LNPK, OXR1, OPLAH, PC, HOXA9, IFNAR2, TMEM9, REEP6, SCART1, MCM8, IGSF8, POLM, HLA-E, PLOD3, TRMT10C, CXXC4, LGALS3BP, NAV2, LRRC58, DPP8, EVA1C, ZNF24, BRIX1, TMEM161A, CCDC82, RTN4R, CCNYL1, FGFR1, BLTP3B, ARHGEF10L, NPC2, UCHL5, SUMF2, C21orf91, LIMS2, EVA1A, LGMN, NSRP1, LDLR, AK6, BLOC1S2, THOC7, CHD7, MARVELD1, DHCR24, ACSS2, H2AZ1, LEMD2, MCFD2, IL16, CEP19, TMEM109, LMF2, C8orf88, PCYOX1, EFCAB7, HSBP1L1, SLC30A9, P2RX7, GMCL1, FRG2C, RFX2, TMEM132A, PIGQ, ZBTB1, PALB2, SOX8, EIF3E, ARHGAP18, ZDHHC18, OCA2, SRPRB, PMP22, PLEKHA1, JAG2, NDUFAF6, SPRED1, PAIP1, KIRREL1, CCDC136, FCSK, PLCE1, NANOS1, SMARCD3, PHF3, PCCA, RADIL, SLC25A29, ERLEC1, NOVA1, CTLA4, ORC3, MAPT, SEPTIN7, MYOZ2, ZDHHC9, C6orf47, GRN, NEMF, CETN3, LMNA, FKBP10, FNDC4, WDR5B, ABCD3, FASTKD3, PKD1L2, CLSPN, ANKUB1, CCNF, SRP19, WAC, GTF3C1, RNASEH2B, TBC1D15, PARP10, CAPZA2, USP34, AMIGO2, NUDCD1, GLIPR1, SREBF1, SPR, ZCCHC9, GGCT, HMGCS1, SMARCE1, TRDMT1, MED4, METAP2, MFSD12, ARL5A, SDC1, LZTR1, SLC1A4, PGD, PHAX, JPT2, EIF2A, FAM131C, HACL2, TNS3, MRPL49, DNAJC21, CHMP2B, DDIT3, SELENOO, ZFAND1, WFDC1, MYNN, RNF5, SETDB2, ATG5, VPS54, FGFRL1, PSRC1, GON7, CHMP3, DHX29, HPGD, OGFRL1, DLG1, CPM, CPED1, ZNF768, DNAAF2, DCAF17, DCAF8, TLE2, RCOR1, GLIPR2, HLA-F, ATAD2, APBB1, IGFBP2, TOP2B, EML2, HSPA4, SBNO1, NOX4, FGFR1OP2, EPHB4, TPD52, REPIN1, ARHGAP20, CDK1, KIFC1, NT5M, ZNF121, PLEC, CHORDC1, MVK, PNRC2, ORMDL1, LSG1, TMED9, BIN3, TIPRL, SORBS2, WTAP, HIBCH, PTPMT1, U2SURP, DSTN, MLEC, TMEM14B, EXOSC6, TWF1, OR2C3, DENR, ATF4, MTF2, FZD7, PRPF40A, COMMD5, CHST14, ENG, PDCD6, ZC3H15, CERS2, ASB2, MBD4, DNAJB9, KCNK10, ALDOC, RNASE1, FBXW7, HMGCL, FZR1, ELOA, ZCCHC24, NPM1, PPP2R3C, PPIL4, EBP, TRIM48, UBLCP1, HNRNPA0, HSPA12B, ARID5B, DCAF15, SUN2, KDELR1, PLXNB2, PDCD5, SLC2A6, CEBPG, GTF3C6, ITM2C, REV3L, PIGH, PPWD1, BLM, DCUN1D1, CRTAP, RPAP2, TNFAIP6, SMCO2, GGT7, CADM4, LLPH, PKMYT1, SLC30A3, RAB17, MRPS10, BCCIP, RAP1GDS1, HDAC2, PLEKHG4, RO60, MMP17, CCNH, PMEL, YME1L1, CTSH, SMC1A, CORO7, CCDC91, FKBP3, ZZZ3, ECHDC1, PPP4R3A, ADCK1, CHAC1, CD151, ADSS2, BRAT1, PCOLCE, ZNF561, TCN2, TFAM, PRPF39, DHCR7, ABI2, PCSK1N, ARSA, BCAS2, PRPF38B, CDCA3, STARD3, FGFR3, ECE1, GPKOW, CEP55, UCP2, TRIM45, WWC3, ZNF26, HERC4, YIF1B, BCAP31, CNDP1, RAB23, HLA-DMA, N4BP2L2, TRIM63, MAP7D2, RFT1, SGSH, ENC1, MIGA2, MLLT3, TUBE1, EXOC6, ABCC11, ANXA1, ASNSD1, SUGT1, ARHGAP11A, SCD, CHD9, C6orf62, BCAN, TECPR2, CBX3, MAP1S, SCAP, TRIP10, COQ8B, GNS, MYOF, MGAT4C, PDCD10, LPCAT4, RAD17, GALNT1, NIFK, MOV10, CCNG1, SCOC, MTERF3, MKKS, HPDL, HLA-A, CTSF, LRR1, EMC2, EMP1, SSR2, ZFR2, ASMTL, PCOLCE2, SCRN2, VAPA, SEC11C, RBM25, MRTFB, PTEN, NKD2, MS4A15, TMEM198, SERPINH1, CCDC28B, TRAF7, NPAS1, CTSD, BMI1, BACE1, MAP7D3, MPHOSPH6, RUSF1, ADAM15, RAB11FIP1, MTRF1L, CSNK1G3, UCHL3, DUSP6, RRAGD, TUBA1B, RPF2, FSTL1, HDGF, DCTPP1, NAGLU, TAB2, UEVLD, HTN1, PPP2R5D, WBP4, LRPAP1, HADHA, BBX, MRPL1, SMC5, CDC27, KRT80, ARL15, DDX24, NOS2, MMAB, SECISBP2L, SUV39H2, TPCN1, USP1, FDPS, BSG, PLPPR2, TMEM259, SRPX, CPVL, CCNC, CIZ1, ATP11A, CCSER2, MFN1, DUS4L, PLTP, UBXN2A, VCF1, LAPTM4A, CLU, SEC61A1, ARHGAP29, CCNE2, TSLIG3C, CEP152, SMC3, KPNA3, CDC37L1, ERFE, STK17A, DIP2A, CIP2A, EXT2, ARL4C, KIAA2013, MTIF3, PLEKHA5, LGI3, DUSP9, EHMT1, C6orf89, DBP, UBXN2B, SRRM3, BICDL1, AP1AR, MIB2, SNX3, HLA-C, HSPH1, ADAP1, LRRCC1, ADAMTSL5, MSANTD4, TDO2, HES6, ATP1A1, CXCL14, SNRNP70, CEP15, LIFR, SDAD1, CCDC200, RIMOC1, RAP1GAP, CTBP1, TCF3, CTNNAL1, DIPK1C, ZC3H13, TECR, BRCA2, CASS4, ASB4, KRT10, ZWILCH, KCNAB2, TRAPPC13, ACTL8, MTRES1, ANXA6, KIF5B, PPID, GSTM3, RWDD1, CLK1, FAM107B, ARHGEF1, SLC12A4, STAM2, COLGALT1, KRT81, RRP1, CEP70, TAF7, SLC12A7, TANK, NOP58, ENOX1, RB1CC1, OS9, TTC3, SNAPC1, CDH3, TAX1BP1, SPC25, CYB5R3, DENND6A, IMPDH2, PHETA1, TAGLN2, TP53I13, LTV1, GPBP1, IRF2BP2, EIF1B, TMEM126B, SLC47A1, TCIRG1, GRIN2D, SSX2IP, MMP14, PDE2A, SMIM15, CLCN5, ZNF438, VBP1, UBE2O, RABGGTB, GPAA1, GAGE1, NRXN3, POLD2, RASSF4, SLC19A1, MMP19, GLMN, TRNT1, CLPTM1, TMT1B, WFS1

Column: 41419_2025_8296_MOESM6_ESM.xlsx-80S-down-Gene_name
Genes (128): EMILIN3, ITGB1, HUNK, MTDH, GOLIM4, ZFP30, TWSG1, ZMYND11, PRRG1, CHRNA3, TGFBR2, CTSK, SPTBN5, DNAJC10, LIMS3, YES1, LMAN1, FGFR2, DMRTA2, STT3B, VCX, ELK3, SLC39A14, ZNF28, BRICD5, GPC2, CRISPLD2, HFE, ADGRL2, SLC39A6, POTEE, SCAND3, TMTC1, RECK, AARSD1, GALNT1, DESI2, ZNF233, VPS54, DPY19L1, GRAMD1C, MFSD6, ERO1B, OTUD1, IL4R, REEP3, PLOD2, ADORA1, IL7R, SAMTOR, LPCAT1, GALNT12, MUC5B, NKX3-2, NPTX2, RUMY4, DNAJC3, MBTPS2, MYBL1, ZNF91, COL18A1, ADAMTS4, FAM171A1, LGALS8, RBM46, ZNF782, HDAC10, S1PR2, ZNF391, INSL6, ARHGAP44, SLC1A3, ADGRD1, RASL10A, MYORG, PAQR7, TAS2R3, BTG2, MSH5, FAABTP, NPEPL1, ADAM19, SYTL5, DCHS2, TNFRSF11A, F2R, UCN2, JAM2, UGCG, LCLAT1, MAN1A1, LYG1, SGK3, MRAS, ANP32E, KCNK5, GNB3, SYPL2, TIMP3, JPH1, B3GLCT, C1QTNF3, TGM1, TRIM46, KTN1, PCDHGB3, LPCAT2, STAC3, POGLUT3, CNTNAP3, SASS6, GOLM2, DDX53, WFDC1, CYP39A1, LPL, CILP2, EGR3, NMB, LBR, EDIL3, B4GALNT3, USP43, GPS2, EFCAB14, ZNF804A, GIMAP2, RFX4

Column: 41419_2025_8296_MOESM6_ESM.xlsx-80S-down-Ensembl_Gene_ID
Genes (125): MSH5, DNAJC3, ELK3, ITGB1, VPS54, ZMYND11, CTSK, LGALS8, DNAJC10, SLC39A14, TRIM46, TIMP3, NMB, ZNF28, USP43, C1QTNF3, AARSD1, TGFBR2, ZNF233, DPY19L1, BTG2, LPCAT2, LCLAT1, TAS2R3, WASHC1, RBM46, HDAC10, DMRTA2, STAC3, GNB3, MRAS, MYBL1, GIMAP2, SLC1A3, SLC39A6, ZNF391, JPH1, B4GALNT3, LMAN1, ADORA1, CNTNAP3, MBTPS2, UGCG, POGLUT3, FAABTP, GRAMD1C, ZFP30, RUMY4, EMILIN3, GOLM2, MTDH, CHRNA3, ADGRL2, ERO1B, PCDHGB3, SYPL2, TGM1, SPTBN5, ZNF91, RASL10A, SAMTOR, GALNT12, SASS6, EFCAB14, ADAMTS4, DESI2, WFDC1, GOLIM4, LYG1, B3GLCT, HUNK, IL4R, KTN1, LBR, GPS2, TMTC1, CILP2, CRISPLD2, MAN1A1, YES1, ZNF782, OTUD1, DDX53, INSL6, PLOD2, CYP39A1, MYORG, GPC2, ARHGAP44, PRRG1, ANP32E, TWSG1, MUC5B, POTEE, RFX4, JAM2, SGK3, NPTX2, VCX, NKX3-2, ADAM19, KCNK5, LPL, RECK, DCHS2, REEP3, F2R, TNFRSF11A, STT3B, ZNF804A, FAM171A1, FGFR2, UCN2, PAQR7, ADGRD1, LPCAT1, SCAND3, BRICD5, COL18A1, EGR3, SYTL5, EDIL3, GALNT1, MFSD6, IL7R

Column: 41419_2025_8296_MOESM6_ESM.xlsx-LP-down-Gene_name
Genes (372): PIGO, SERPINE2, SLC27A4, MT-CO2, LIPA, TNFSF9, CALR, CD55, IKBIP, SLC47A1, PDIA4, TIMP3, MMP14, P4HB, PMP22, SEC63, CTSD, LBR, ERP44, JAM3, ADCY3, SYT11, MAGT1, IGFBP5, POR, ITGA6, FICD, HEXB, RTN3, TM9SF2, ARSL, DDOST, TFRC, SYPL1, PCYOX1, HSPA13, POGLUT2, FAM234B, CCPG1, UCN2, GPR155, MT-ATP8, EXT2, XYLT2, CHPF, NFE2L3, COL9A1, HSP90B1, DNAJB11, PLPP1, ABCB1, VWA1, HTRA1, ARMH4, RETSAT, GUSB, SLC45A2, PTGS2, CTSV, ATRN, SLC1A4, SEMA4D, BSG, SEZ6L2, MACO1, HFE, GHDC, IER3, NEU1, DSC2, MT-CO1, LRIG1, LPL, ADAMTS4, GNS, LMAN1, WLS, ACSL3, PRRG1, STT3B, SOAT1, TMX2, VLDLR, GAA, SLC39A6, MAGEH1, DNAJC3, RDH11, MAN1A1, TBL2, SUN2, CLCN2, HLA-F, GJB1, NOMO3, ITM2B, CCN2, P3H1, ATP13A1, PLAT, GXYLT1, EPHX1, COL18A1, PLTP, CLPTM1, FZD2, LGMN, A2M, ATP6AP2, HMGCR, CNNM4, PTK7, PCDHGB7, SEL1L, IGSF3, CPQ, CTSL, PLOD1, CELSR2, REEP5, C1GALT1C1, NECTIN2, PPIB, MOGS, DIPK2A, QSOX1, PIGU, TYRP1, KIT, NRP2, EMILIN1, ITGB1, CADM4, PLBD2, TYW1, SPP1, DAG1, ROR1, GPC1, GALNT12, LPCAT3, COLGALT1, GBA1, SLC16A6, TAP2, SLC39A7, SLC39A10, TLR3, BCAN, CKAP4, CCN1, CHRNA5, ADGRL2, FKBP10, GLG1, FN1, PRCP, PMEL, ATP1A1, XBP1, B4GALNT3, FAT1, PBXIP1, ATG9A, NOMO2, TMT1B, NCSTN, TMEM132A, COL6A1, TMEM63B, LPCAT1, DAGLB, SLC1A3, PRDX4, PORCN, EPHA2, CALU, GALNT2, PCSK1N, PROCR, TCTN3, LGALS3BP, TMEM131L, TYR, SYNGR2, SLC33A1, EMILIN3, APMAP, HSPA5, SMPD1, TMX1, CANX, DSG2, TSPAN6, C5orf15, TMBIM6, CPVL, SERPINI1, ULBP2, F2R, RNF122, SRPX, SLC7A4, ATP6AP1, COL5A3, ENG, PNPLA6, SLC38A10, DLL1, POMT1, SPARC, SEC61A1, SRPRB, POFUT1, RPN2, APOE, GRN, SLC43A2, BCAP31, SSR2, EMC3, ELOVL4, ARHGEF4, MANF, CTSA, KCNK5, ITPRIP, SERPINF1, RCN3, GLMP, TXNDC12, PLXNA1, RRBP1, APP, MBTPS2, LIFR, WSCD1, HYAL2, SLC39A14, KCNJ2, FGFBP2, PTPRU, ADAM15, SLC2A3, TAP1, PRNP, TMTC3, OCA2, FGFR2, SYVN1, TOR1B, DEGS1, GGCX, CD276, F11R, MINPP1, CPD, IL27RA, CCDC47, ATP2B1, OS9, SLC1A5, ITIH5, PDIA3, ABCB6, CTSB, ANKRD30BL, SERINC1, BCHE, PLXNB2, GANAB, WDR44, HYOU1, ICAM1, KDELR3, MOXD1, LRRC8C, CLSTN1, DPAGT1, IGSF8, P4HA2, MMP2, EPDR1, WFDC1, ACP2, SLC5A6, ACP5, DGCR2, DNER, FUCA1, NOMO1, CD320, EDNRB, GPNMB, GALNT7, SPTAN1, SCARF2, PLOD3, LTBP1, PIGT, SQLE, STT3A, SEMA4B, SLC16A1, COL9A3, MAN2B2, SPESP1, DHRS7, SERPINH1, PVR, MYORG, ECM1, DHCR7, APLP2, FUCA2, LPCAT2, SLC12A4, GDF15, DOLK, DHCR24, HLA-B, MEGF8, EDIL3, SPTLC1, PSAP, PCDHGB4, SLITRK2, MMP15, P3H3, PLA2G15, FITM2, PIGK, LMF2, P2RX7, SLC2A1, SLC12A2, LAPTM4A, SLC29A1, ERBB3, TMED9, HLA-A, ZMPSTE24, ITM2A, VANGL1, CYP51A1, LAMP2, MSMO1, CREG1, TPP1, LMBRD1, EMC7, DNAJB9, STEAP1, MCAM, PROS1, WFS1, CYP19A1, PDIA6, ALG1, TENM3, MT-ND3, AGRN, ESYT1, NUCB1, HLA-C, RPN1, ERLIN1, SLC3A2, HACL2, LRPAP1, LAMB2, PPT1

Column: 41419_2025_8296_MOESM6_ESM.xlsx-LP-down-Ensembl_Gene_ID
Genes (370): BCAN, GALNT7, STT3A, PTGS2, TMX2, ARHGEF4, JAM3, SQLE, MBTPS2, CELSR2, NOMO1, SLC39A6, DNAJB11, SPTAN1, PROCR, HYOU1, CCN2, CNNM4, CTSV, DDOST, KIT, SYVN1, APMAP, CYP51A1, ADAM15, GPC1, LPCAT2, XBP1, SLC1A4, TAP1, FZD2, HLA-A, DSC2, MANF, HSPA13, SLC1A3, F11R, PIGU, GJB1, IL27RA, PDIA6, SLC47A1, FUCA1, PLAT, ITGB1, PPT1, SLC29A1, AGRN, SCARF2, WLS, TMEM131L, CPVL, NCSTN, STEAP1, CKAP4, TLR3, SLC38A10, P3H3, ATG9A, GLMP, WDR44, PTPRU, NEU1, CD276, RPN1, QSOX1, EDIL3, SLC45A2, LRRC8C, TM9SF2, PLXNA1, GUSB, BCHE, DEGS1, SLC2A3, CHPF, SMPD1, SPP1, CPQ, STT3B, EPDR1, PIGT, SEMA4D, PSAP, GALNT2, LMAN1, HLA-B, ERP44, C5orf15, CCPG1, PBXIP1, TMBIM6, POGLUT2, TOR1B, MMP14, LMF2, HLA-C, BSG, CTSL, A2M, MYORG, ATP6AP1, PVR, COL9A1, PLTP, OS9, COL6A1, CPD, LIPA, GLG1, OCA2, SLC43A2, SLC39A10, FAM234B, PNPLA6, SERPINI1, NOMO3, CYP19A1, SRPRB, P3H1, ARMH4, DLL1, PDIA4, F2R, SYNGR2, GRN, ATRN, COL9A3, IGSF8, RTN3, PRRG1, SLC16A1, SEC61A1, NUCB1, NOMO2, ITIH5, ITM2B, PIGO, FAT1, VANGL1, IGFBP5, REEP5, ADGRE5, SEL1L, ERLIN1, SYT11, SPESP1, LRPAP1, SUN2, ERBB3, TNFSF9, SPARC, DAGLB, ELOVL4, SLITRK2, TMX1, ATP2B1, POMT1, SERPINF1, KDELR3, WFS1, PLXNB2, HMGCR, TCTN3, LAMP2, ABCB1, PROS1, TMEM132A, HYAL2, TSPAN6, GHDC, UCN2, DNAJC3, DIPK2A, CCDC47, ADCY3, SLC33A1, MACO1, DHCR7, ICAM1, LPCAT3, TAP2, EPHA2, FITM2, ITPRIP, PORCN, P4HB, HEXB, LRIG1, CTSB, EMILIN1, LGALS3BP, NFE2L3, XYLT2, LPL, DGCR2, ACP2, SLC39A7, TPP1, SPTLC1, PLA2G15, HSP90B1, PRDX4, IGSF3, LGMN, ULBP2, CADM4, GDF15, EPHX1, FGFR2, DSG2, DOLK, VWA1, ITM2A, PRNP, MEGF8, P4HA2, SERINC1, ROR1, ABCB6, DNAJB9, CANX, NRP2, TYW1, RPN2, HSPA5, CALU, POR, SLC27A4, PDIA3, PRCP, TXNDC12, RETSAT, SYPL1, B4GALNT3, DPAGT1, BCAP31, IKBIP, SLC7A4, ADAMTS4, ATP1A1, CHRNA5, CCN1, SERPINH1, HTRA1, ACP5, TIMP3, SEMA4B, POFUT1, CTSD, DNER, RRBP1, CALR, MAGEH1, DHRS7, PCDHGB7, SSR2, MAGT1, C1GALT1C1, SEZ6L2, COLGALT1, LTBP1, DAG1, EMC7, PLOD3, SLC12A4, GPR155, LPCAT1, RNF122, EDNRB, KCNJ2, PLOD1, TMED9, COL18A1, CD55, PLPP1, SLC39A14, GPNMB, TBL2, CLCN2, GANAB, WFDC1, EXT2, TYRP1, LBR, GBA1, APLP2, KCNK5, MAN1A1, MAN2B2, SLC16A6, MMP15, FICD, ECM1, CLSTN1, EMILIN3, TMTC3, ADGRL2, CLPTM1, CTSA, COL5A3, RCN3, PCSK1N, GALNT12, B4GAT1, EMC3, IER3, HLA-F, MINPP1, PIGK, MOXD1, TYR, APP, APOE, ALG1, PCYOX1, FGFBP2, GAA, MSMO1, TFRC, PPIB, CD320, ATP13A1, MCAM, SLC3A2, TMT1B, PLBD2, SLC2A1, GNS, PMEL, ATP6AP2, ARSL, PMP22, FKBP10, GXYLT1, NECTIN2, SLC5A6, PTK7, DHCR24, SLC12A2, ZMPSTE24, ANKRD30BL, SOAT1, SLC1A5, ITGA6, TMEM63B, LIFR, CCN3, ESYT1, TENM3, GGCX, CREG1, FN1, WSCD1, PCDHGB4, SRPX, SERPINE2, MMP2, MOGS, VLDLR, ACSL3, FUCA2, LAPTM4A, LMBRD1, P2RX7, LAMB2, ENG, RDH11, SEC63, HACL2

Column: 41419_2025_8296_MOESM6_ESM.xlsx-HP-up-Gene_name
Genes (18): CENPE, GCSH, SLC35E2B, MAP1A, NHSL2, SELENOW, ANKRD30B, DDX60, DYNC1H1, GPX4, HKDC1, FRS3, POLR2A, PRPF8, C1QL1, MAP2, MAP1B, MARCHF2

Column: 41419_2025_8296_MOESM6_ESM.xlsx-HP-up-Ensembl_Gene_ID
Genes (17): MAP1A, SELENOW, NHSL2, CENPE, MAP2, GPX4, DYNC1H1, HKDC1, PRPF8, C1QL1, DDX60, POLR2A, FRS3, ANKRD30B, MAP1B, GCSH, MARCHF2

Column: 41419_2025_8296_MOESM6_ESM.xlsx-Common_genes-74_common_elements_in_DHX36-RIP_and_LP_fraction
Genes (73): SLC47A1, PLTP, IGSF8, ATP1A1, LIFR, TMED9, TMEM132A, BCAN, CHPF, SUN2, ADAM15, CKAP4, DHCR24, ADCY3, OS9, HLA-C, CADM4, FKBP10, SERPINH1, SEC61A1, PMP22, SRPX, CLSTN1, LRPAP1, GNS, RCN3, CPVL, EMILIN3, ARSL, LAPTM4A, BSG, PCSK1N, OCA2, BCAP31, CALR, PLXNA1, CLPTM1, MMP14, FITM2, SSR2, APLP2, COLGALT1, WFDC1, LGMN, HLA-A, GRN, HACL2, WFS1, HLA-F, GPC1, LMF2, DHCR7, CD276, PLXNB2, SLC38A10, P2RX7, TMT1B, SLC12A4, PCYOX1, MT-CO1, ENG, ECM1, SLC1A4, SRPRB, ACP5, EXT2, LGALS3BP, PSAP, CTSD, PMEL, PLOD3, MT-CO2, FZD2
